Paper: PMC13708595
Source: Rummagene, which extracts columns of genes from supplementary tables. Genes are given as human symbols even where the study used another organism, and not in the table's order.

Column: v1.xml-Table_2-S; v1.xml-Table_3-S
Genes (17): FAU HTR1E RPS13 RPS15 RPS16 RPS17 RPS18 RPS19 RPS20 RPS21 RPS23 RPS24 RPS25 RPS26 RPS27 RPS28 RPS29

Column: v1.xml-Table_4-S
Genes (16): FAU HTR1E RPS15 RPS16 RPS17 RPS18 RPS19 RPS20 RPS21 RPS23 RPS24 RPS25 RPS26 RPS27 RPS28 RPS29
